Paper: PMC3355568
Gene lists read by software from the paper's tables and supplementary files (Rummagene). Names were converted to human gene symbols, whatever the organism studied; row order is not kept.

Column: fpls-02-00019.nxml--Protein
Caption: In humans, BRCA**1**  Proteins of the three human BRCA1 complexes, the BRISC and their homologs in ArabidopsisABRA1ABRO1BARD1BRCA1BRCA2BRCC36BRCC45CtIPFANCJMRE11NBA1NBS1PALB2RAD50RAD51RAP80TOPBP1
Genes (15): MRE11 BRIP1 RAD50 BABAM1 UIMC1 PALB2 BRCA2 BRCA1 BRCC3 RAD51 BARD1 BABAM2 ABRAXAS1 TOPBP1 ABRAXAS2
